Source: Rummagene, which extracts columns of genes from supplementary tables. Genes are given as human symbols even where the study used another organism, and not in the table's order.

Genes (21): MAD2L1, BCL2L15, CAD, SDHA, RAB25, RFC4, TBP, MCM2, CCT4, RPL19, SRM, CLTC, TXNIP, ERN2, RUVBL2, KPNA2, PLK1, CDC20, VSIG2, CTSE, GUSB
Column: fonc-09-00475.nxml--MYC_signature
Caption: group (14). Probe sets for each gene were designed and synthesized by NanoString technologies (**Table 1**)  Sixteen genes used for determine the MYC signature and 4 genes used as housekeeping referenceGene nameBCL2L15CADCCT4CDC20CTSEERN2KPNA2MAD2L1MCM2PLK1RAB25RFC4RUVBL2SRMTXNIPVSIG2HOUSEKEEPING GENESSDHACLTCTBPGUSBRPL19

Paper: PMC6560163
